Source: Rummagene, which extracts columns of genes from supplementary tables. Genes are given as human symbols even where the study used another organism, and not in the table's order.

Genes (1737): TESC, ZDHHC20, HNMT, ATOSA, PTPN18, IFI44L, UBB, DNAJC15, TBL1X, AGTPBP1, TMED5, ZFAND5, ARID1A, PDIA4, SPTBN1, NOTCH2, DGKA, EPN1, CD320, CAPN2, IER5, AP1S2, STXBP2, MPHOSPH8, LILRB3, TCF7L2, TACC1, PPP1R9B, BBX, LYPLA1, ARRB1, SFT2D1, EIF4A2, LILRB1, ANXA2, CXCL16, CHMP4B, HMGB2, MOB1A, PARP1, CCR7, IQGAP2, ADAM17, RNH1, HBEGF, UQCR10, RNF149, IRF2BP2, TIMM8B, RUNX3, RPL13, HLA-DPA1, ITPRIPL2, FCER1G, SULT1A1, CYB5R4, PCBP1, CD52, SH2B3, RNASEK, SRGAP2C, LIMS1, ATP5MJ, DPYSL2, ACAP2, MRPS31, RILPL2, SERPINB1, NDUFB5, CD4, NCKAP1L, PLBD1, EREG, GLS, IRF4, PHF1, MAF, HELZ, RBM38, SNX17, ARHGEF40, TNFRSF17, PRKAR1A, S100A10, KLF6, EGR1, CDC50A, PEBP1, BOLA3, PPP1R18, ARL8A, TET2, MRPL33, MAL, S100A8, TAGLN2, SH3BP2, AAK1, EIF4A1, MTMR14, TPM3, UBE2D2, RIOK3, CD14, DUSP23, LCK, CTSD, WSB1, WASF2, RNF19B, PRDM1, DAPK1, CD59, RPLP2, SH3KBP1, IL2RG, DAZAP2, RTN3, VEGFA, PTPRJ, LGALS1, GABARAP, RPL6, NMRK1, SIGLEC14, CUTA, AZI2, MGST2, ATP1B3, ALDH3B1, MXD1, SLC25A6, CTSS, TPM4, BST2, LGALS8, IFI35, BCL6, JMJD1C, SAMSN1, NPL, GNLY, MGST1, RAC1, BACH1, FGD4, RFLNB, TFDP2, TKT, STAT1, MICU1, RPL21, IKZF3, RPS6, FAM91A1, ZSWIM6, RNASE6, ATOX1, WDR1, RPS10, MPP1, RAB5C, MTARC1, EEF1A1, VNN2, DUSP6, ZNHIT1, VIM, NOL7, ATP2B1, HNRNPA0, SLA, PLPP5, SCPEP1, ATG16L2, ZNF207, SON, EPB41, TLN1, PRKCD, DBNL, ADAM10, RPS3A, SIRPB1, RNF141, HACD4, MTMR11, CD86, SPOCK2, UQCRQ, CAPG, EIF4G2, ZNF516, TAF7, CELF1, NAE1, PABPC1, KLRG1, EIF5B, PLEC, CANX, NDUFB1, MYDGF, PECAM1, FCGR2A, TC2N, LPIN1, ENTPD1, SLC2A3, DEK, ASRGL1, FAM110A, RPS23, CDKN1A, GOLGA8B, MIB2, MTF1, CD163, ITM2C, HLX, YBX3, RNF13, EPC1, CTBS, FCGR3A, MS4A1, CAMK4, ITGB2, MAP3K8, CD164, HNRNPH2, FCAR, RPL3, KIF5B, CARD19, TP53INP1, ORMDL3, NACC2, CRELD2, CREB3L2, NUCLEOLIN, EVI5, PLXDC2, ARPC2, TCF7, FOS, TCF4, RIN3, S100A11, PDK1, KDM6B, CNIH4, KIF13A, GRN, STMN1, ACTB, HIPK3, APOBEC3G, MAP3K1, LILRA6, PFDN5, GSN, JUN, QPCT, PPP1R14B, MYD88, BCL2, SEL1L3, CSNK1A1, ETS1, STX7, LTA4H, LYL1, CYP1B1, ASAP1, DERL3, ARL4C, MARCHF1, CFD, GLB1, RASAL3, UQCRH, SRSF7, NPTN, SELENOH, CLEC11A, SEC11C, CLIC1, SELENOS, TMEM170B, YWHAH, MAPK1, TXK, EML4, IL10RA, KYNU, ROCK1, OPTN, SHKBP1, ZNF791, SLFN5, IDH3G, RIPK2, CD44, UPF3A, VASP, EVI2B, SLC25A45, JOSD2, TYROBP, KMT2A, ENO1, ABLIM1, MED10, MT-ND1, ITPK1, GMIP, M6PR, HMOX1, CORO1A, PRF1, BRI3, TANK, MYC, HCLS1, SNX27, NUMB, ATP5ME, CYRIB, FLT3LG, GZMK, GPX1, CD8B, ADPGK, SFPQ, TIMP1, PNPLA6, MRPL23, DYNLL1, COX7B, CCR2, PDCD4, PRDX5, TNFSF10, ITM2A, DSE, HDGF, BICD2, SPI1, YBX1, LIPA, RCN2, FOSL2, LDHB, IFI30, LBR, ATP5MF, CX3CR1, FCN1, MAPK14, UBE2D3, SRSF8, DUSP2, CCL4, RBX1, TMEM176A, HIF1A, CD36, LAMTOR2, TMEM176B, ARHGAP15, LYN, ARHGAP26, NRGN, ARAP1, B2M, TUT4, PLEKHB2, MBD2, IL13RA1, NDUFA11, CSNK2B, TMED4, CFL1, SBDS, CD3G, ABTB1, ATOSB, MLLT6, HSPA1A, SEC62, SMCO4, MX2, RPS27, PYHIN1, HMGN2, HIPK1, PCSK7, RPL35A, GAPDH, EFHD2, AGTRAP, MARCKS, PIK3R1, PPP1R2, RTN4, RPL7A, CLEC4E, JAML, NAP1L4, NKG7, NFKBIZ, PSMB10, TBXAS1, GLUL, ACTR3, CBL, LY96, ATP6AP1, RENBP, WDR83OS, COX5B, SAP30, RGS19, CTSH, PDXK, DYSF, PDLIM5, AP1B1, KCNK6, RPS28, OAZ2, BCL2A1, DENND5A, GASK1B, GNS, FCRL5, ENY2, GRK2, CDC42EP3, FLII, PTTG1IP, DPYD, RIN2, BTG1, RAE1, ZFYVE16, OSCAR, PCMT1, SF1, DIAPH2, FOXP1, MZB1, ANKRD13D, VAMP8, SLC43A2, OAS2, MGAT1, MX1, FKBP15, PARP14, PPT1, RACK1, SLC24A4, TUBA4A, USP3, WDFY2, CSF2RA, GSTP1, PLXNC1, ALDOA, ICAM1, COPA, RPS6KA3, VMP1, CTNNA1, ANAPC16, DIAPH1, GRINA, SYK, TLE3, ZYX, CLEC12A, NCF4, DOCK2, TET3, DNAJC13, GSTO1, PCBP2, LYST, RCBTB2, CCDC88B, HSPB1, DOCK8, P2RX7, TSPYL2, CYP20A1, BCKDK, NOP58, LAPTM4A, WDFY3, TRIQK, COMT, OGFR, PPM1K, S100A4, IRF5, FRZB, LAMP1, ZBTB38, POLR2J3, PPIB, CRIP1, VEGFB, PPM1F, RPL5, CSK, KIF1B, CAPZA1, FPR2, XRN2, CALM1, CALM2, IL10RB, CHMP1B, STAT4, H2AZ1, SRPRA, FAM107B, LPGAT1, HHEX, RPS3, GNAQ, AMPD2, FCMR, PNN, PPP2R5C, TPMT, GCA, TMSB10, RPLP0, CCDC167, EIF4EBP1, CD40, SGK3, TNFSF13B, RIC3, ASAH1, SRGAP2, ATP6V0E1, IGSF6, TTYH3, ASGR1, RHOB, LSP1, ISCU, AHSP, JPT1, TRMT112, CD6, RPL37A, ANKRD12, H2AJ, CORO1C, HLA-A, NFAM1, SYNE1, MAP4K4, SLC27A3, TRABD2A, RPS6KA4, OXNAD1, CSF1R, TXNIP, CYFIP2, DAD1, ARPC5, RNF24, MAP2K1, CCSER2, TFEC, ADAP1, ADGRE2, CD7, CALR, NAIP, RPS25, RPL36AL, STAB1, HRH2, CD46, TPI1, CASP4, MICOS10, LEF1, SH3BGRL, CRISPLD2, MYOF, RPS29, HAPSTR1, ATP6V1B2, C11orf21, GPX4, STMN3, RBM47, SPECC1, HLA-DMA, GIMAP7, SEPTIN1, BAZ2B, CD79B, C9orf72, PRELID1, CD27, GRK3, TBC1D10C, APOBEC3A, CCDC107, AKIRIN2, GZMH, VMA21, MYH9, MIS18BP1, FGR, GZMA, VCAN, VSTM1, MCEMP1, FLNA, RGS2, FAM120A, SKAP2, ANXA4, MID1IP1, SPTAN1, RPS20, CHP1, COTL1, SNX18, DUSP3, SMAP2, RGS1, ARL4A, RPL37, PGD, PLSCR1, MSI2, NAPRT, PLEKHO2, GSR, FBP1, CD1D, QSOX1, HMOX2, ZFHX3, ZRANB2, CCR1, SCAND1, BASP1, KIF2A, SSH2, RPL18, ATP5PB, RAB34, RPS7, ALDH2, ABHD17A, RP2, DNAJC1, FMNL1, TNFAIP8, PDK4, SH3GLB1, CSDE1, ATM, TMEM205, AGPAT3, RPL36A, SERPINB6, NBPF19, ARF3, HK2, PSTPIP1, MS4A6A, TWF2, BEX2, SLAMF7, MACROH2A1, SSR2, KLRB1, CHMP2A, HK3, PLEKHO1, AGFG1, NQO2, METRNL, SPCS2, LAMTOR4, MYO9B, SAMHD1, NCOA4, MEF2A, PKM, LSM6, PTAFR, IMPDH1, FCGR1A, RPL32, PTPRC, PTK2B, OAS3, KLF7, GLUD1, MBOAT7, NOP53, NCF1, DDX21, RGS18, GDI2, CSF2RB, PIM1, GMFG, UQCR11, TMEM156, COX6B1, EIF4E3, CTBP2, SYNRG, TMEM243, ERAP2, TRIOBP, SECTM1, MS4A4A, UNC93B1, IFI27L2, VPS29, CAST, ZDHHC7, PRKCB, IFI16, ELOB, SELPLG, P2RY13, RAB7A, STAC3, H4C3, PELI2, RPL11, SPTSSA, ANP32A, OTULINL, ZBTB7A, SIT1, S100A12, HSPE1, CYRIA, CDC42, UBE2R2, TGOLN2, TLR5, SAT1, PTP4A2, TXNDC5, ARHGAP4, INPP4B, MYL6, SCO2, SELL, SNAP23, NINJ1, CYBB, RPL9, FCGRT, HADHB, RPS5, MYADM, LAP3, ACTR2, ARLN, LGALS2, GPBAR1, ABHD2, ZBTB43, TLR2, COMMD9, CTSA, COLGALT1, RAP2B, CPD, CPVL, LST1, RASSF4, TRMT1, TMEM219, SDCBP, PRKACB, TMSB4X, RCOR1, RAB27A, TPD52, LYZ, SLC16A3, HAX1, MAPKAPK3, VSIR, AIF1, ARGLU1, CIMAP1B, MAFB, PTPN6, PSTPIP2, PHF20L1, CDC42SE2, KIAA0513, SLC6A6, CTSW, B4GALT5, RNF135, DNAJB9, PTPN7, JCHAIN, SUMO3, TYMP, LRRFIP2, IFITM2, ZCCHC7, ACSL1, CEP170, SLC71A2, JDP2, NDUFS6, DUSP1, KIAA0930, HLA-DRB1, RPL41, TAOK1, PTPN4, RPL17, SNX3, RPS16, CCDC66, RHOF, EIF3M, MNDA, FGD2, CARS2, NFIL3, RFC1, HDAC9, IER3, FKBP2, PPP1R10, PHC2, DDX60L, USP15, PIP4K2A, LGALS3, NCOR2, CIAO2A, RBP7, SELENOK, C1orf56, STAT6, RAB32, ERICH1, CAT, LTB, MGAT4A, DOCK5, RAB3D, NR4A1, TMPO, TGFB1, FAR1, IFNGR2, ITGAM, NUCB2, ARRDC1, SH2D1A, ATG3, RARA, SLC7A7, ZEB2, ITM2B, SLC25A3, H1-3, ATP5F1B, ETF1, APOBR, ETV6, MTMR6, MT-CYB, XBP1, TRIP12, CTDNEP1, MIDN, BRK1, RAB1A, LEPROT, KRR1, MIF, HEBP1, LCP2, MSN, HLA-E, CD93, LAT2, TRAT1, ODC1, CTDSP1, UQCRC1, USP32, ADISSP, MTPN, CEBPG, SDC1, FUS, NSMCE3, CSF3R, POMP, RNF19A, CD247, RAB10, RPL23A, HLA-DQA1, AOAH, ZNF331, IL7R, TCIRG1, ARID4B, AHNAK, CD79A, VPS13A, CCND2, RPS26, RPS21, FKBP11, PLCB2, MYL12A, LPCAT2, TTC7A, TMEM91, CASP1, HLA-DQB1, ARRB2, RPAP2, BIRC3, RCAN3, SLC25A5, PREX1, PIK3IP1, FKBP1A, NFE2, PRKAG2, CCND1, HK1, SYNE2, HLA-DPB1, EPSTI1, JARID2, PRMT1, RPL10, ACTG1, SOD1, ATP11A, GNB4, SLC25A24, PPP4C, BTN3A2, EIF4EBP2, STX3, ATP6V0A1, NPC2, NIPSNAP3A, RPS18, DICER1, MYO1F, OCIAD2, DDIT4, RRP12, CEBPA, SNRPD2, LRRC25, IDH1, AGPAT2, SMS, BLOC1S1, BCL11B, NAAA, GPSM3, TGFBI, CD55, MT-ND5, RHOA, LACTB, PRDX4, NHSL2, PGLS, ZAP70, AP5B1, ATP6V0D1, IFNGR1, C19orf38, SIRPA, SH3YL1, MTRFR, HERPUD1, STX11, TCEA1, GNAI2, ARL8B, SPG11, CLEC7A, NKTR, SNX2, CAPNS1, ALOX5, S100Z, NBPF14, RPS15A, TOMM7, DYNC1I2, IL1RN, HEXB, ACTN1, SAT2, HSBP1, EMILIN2, RPL24, CD47, RPL30, RPS27A, TSEN34, PPP3CC, PER1, DNAJC5, ATP5MG, RHOQ, KIDINS220, SDF2L1, NICOL1, ABI3, GPAT3, HBB, ZNF467, TAF1D, CENPC, DENND1A, IL32, CD3E, SVIP, CLTA, REL, ZFP36, LY6E, ADAM9, SP1, LASP1, CALHM6, UPP1, CNPY3, NAGK, ST6GAL1, NAPA, AQP3, PLAAT4, NAGA, XAF1, LY86, CEBPD, CTNNB1, S100A6, YWHAG, LILRA2, PYCARD, ATP5F1D, BLVRA, THEM4, G6PD, KMT2C, OSBPL8, PRMT2, CCL5, ARPC3, TRIM38, HOOK3, PLEKHA1, EVI2A, ATP6V0B, TLE5, TMED9, VAMP3, ACER3, HLA-DRB5, TENT5A, TM9SF2, IFIT3, PLIN3, TNRC18, CCDC88A, FGFBP2, METTL9, LAMTOR5, RNF144B, ANKRD36, ANKRD49, STRBP, OAZ1, ITGB7, BEST1, CTSB, CYFIP1, TMEM238, SH3BGRL3, LAPTM5, ATP6AP2, CAMK1, CKAP4, WASHC4, CREG1, PRCP, SCIMP, CMTM6, SPON2, CAPZA2, PRDX2, MSRB1, CST7, EIF4E2, C5AR1, CRTAP, NAMPT, CSTA, STK17B, RPL19, ATP5MC2, RHOH, RABAC1, CD83, CMTM3, PRKACA, PICALM, ANPEP, SCP2, PSAP, PYGL, HSD17B11, RPS6KA1, LY9, MED13L, NUP214, NDUFS7, S100A9, IL1B, TTC3, KRTCAP2, NUCKS1, RBMS1, CDA, TNFAIP2, PAK1, ADA2, RPL31, POLE4, SLC31A2, TOM1, PSMA7, CLTC, NCK2, LILRA1, AGO1, HMGN1, DSTN, TNFRSF13B, MOB3A, MOSPD2, ARHGAP30, KLRD1, DENND2D, STX10, NDUFA13, IL16, PTPN12, FERMT3, SRGAP2B, ADGRE5, TMEM167A, RNF7, MCL1, PLAUR, CAMKK2, SDHD, HLA-F, DCP2, EP300, RIT1, TNFRSF1A, ZFP36L2, TLR8, PGK1, MCOLN1, CLEC4A, DDX18, MLLT3, GCC2, STX12, IVNS1ABP, FRY, GNAI3, PARVG, MEFV, MEI1, KLF2, MCTP1, TRAF3IP3, OFD1, CCNL1, RPS8, CCT7, MAP3K3, MARCO, DST, EPB41L3, RAD23B, ETHE1, HIGD2A, DENND3, RAB11FIP1, BIN1, GRB2, GAA, CHMP5, FTH1, HOPX, CHST12, ABHD14A, SORT1, RBPJ, CCNY, CFLAR, POU2AF1, PRNP, MPC2, MPO, ITGA5, COX5A, CD69, AHR, HLA-C, PNISR, FGL2, SRPRB, ADCY7, ATP6V1A, VAMP5, CD302, ARHGDIA, RASGRP1, RELT, CD151, VAMP2, RPL15, IFITM1, CERT1, EMB, TSPAN14, GALK1, ACSL4, POU2F2, ITPRID2, TXNDC17, RXRA, CKLF, RORA, APP, ARPC1B, BTK, PTGS2, CTSZ, HEBP2, TPP1, SULF2, NOSIP, FTL, PSMB3, LITAF, TLR1, PTCH2, PAK2, C12orf57, LMNB1, KLF4, APLP2, KCNE3, SIGLEC10, ATP5F1E, LTB4R, DOK3, IFI6, SLC38A1, PLD3, MFSD1, SPTLC2, PGAM1, SERF2, FRMD4B, PSME2, KLF10, PDCD6IP, STK17A, RNF125, NOP10, C12orf75, CUX1, PLXNB2, SERP1, GLO1, RPL18A, IL17RA, TIMP2, MAP3K2, IRAK3, CPNE5, LAMP2, DDX6, ABHD5, PNPLA8, NUP58, GLIPR1, TXN, ATP5IF1, IFI44, PPIF, RPS15, BUB3, HCK, GNG5, G0S2, TTC19, SEC11A, TERF2IP, TRAPPC1, MAP2K3, RPS19, ZNF106, PEA15, CHD1, UBE2D1, ANO6, ANXA5, CA1, ZBP1, ETS2, ARHGDIB, PDIA6, BLVRB, ACAA1, PRR13, ISG20, IQGAP1, TUBA1A, ADAM15, LRRFIP1, MZT2A, RAP1A, SELENOM, ATG7, MT2A, RPS14, FYB1, TSTD1, LILRB2, JAK2, RPS24, RAB5IF, ATP5F1C, PRRG4, ELL2, CD300A, PSMA4, PRMT2IP, COX8A, CST3, VCL, BID, XRRA1, SGK1, CD68, CXCR4, CD38, KDM1B, TNFRSF1B, CCNI, SIGLEC9, CBX5, FBXL5, PSIP1, NPM1, MT-CO1, SHTN1, VPS13C, CREB5, LYAR, GLCCI1, OGFRL1, SLC8A1, SLC2A6, PIM2, LTBR, THBS1, LAMTOR1, SPG21, GZMB, ERN1, ABRACL, ANXA1, UBR4, ADAP2, SQOR, DNAJC19, DHRS4L2, DNAJB1, MANBA, SPOPL, WNK1, TENT5C, DDX24, IFITM3, VAPA, CATSPER1, DMXL2, CCT3, ITK, PLP2, TRPS1, EMP3, GNB1, SASH3, EIF6, ODF2L, OAS1, ZMIZ1, STMP1, DBI, GM2A, CWF19L2, MPEG1, AHCYL1, RPL38, NBEAL2, ATP5MK, NDUFA2, TALDO1, HSP90B1, CD63, GNG7, PTEN, MTMR3, FOLR3, WARS1, FOXN2, CSTB, CES1, PLEK, PADI4, SUPT4H1, CNTLN, VPS35, SAMD3, LILRA5, POLR2L, ANKRD28, SFXN1, PRAM1, F13A1, RASGEF1B, MT-ND6, RPL35, LRRK2, CD8A, CYBA, SBF2, HLA-DRA, DENND10, AP2S1, REXO2, HSPA8, GAS7, SOD2, AGO4, RNASE2, FPR1, TMOD3, SEPTIN6, ITGAX, ERGIC2, NFKBIA, ZBTB20, CIRBP, RPL36, GLTP, KDM7A, C1orf162, ATP6V1F, WAS, SLC11A1, OSTF1, RPSA, TLR4, SNX10, GYG1, TLK1, AKAP13, NLRP3, APAF1, TECR, SSR4, ARF5, NCF2, MANF, GIMAP8, IMPA2, ZBED11, DRAM2, ARID3A, RETN, ROGDI, FUCA2, SLCO3A1, GZMM, CD96, RALGPS2, RPL4, GNB2, NIN, CLEC2D, BMI1, RPS12, C3AR1, ZFP36L1, RPL14, NUDT3, FLOT2, BTG2, OSBPL11, CAPZB, TARS3, CXCL8, WDR26, PPP1CB, IL6R, CD300LF, ASGR2, CMIP, BNIP3L, CALCOCO2, TNRC6B, LCP1, CAP1, H1-2, TSC22D3, MAP3K11, STK4, CFAP97, TRIR, SOS2, PLAC8, COX4I1, KCTD12, PDLIM7, ARHGAP27, CSGALNACT2, ACAP1, CHST15, TNRC6C, ANXA2R, ERLEC1, ARID5B, MKRN1, SKAP1, LEPROTL1, FES, RASGRP4, NLRP12, CD300E, RPL29, RBM3, TMC6, SERPINB8, OXA1L, CD2, SOAT1, RPL13A, DOK2, LAT, F5, TMEM165, DPEP2, HINT1, NADK, HPSE, STAT2, MZT2B, PILRA, RPS4X, CR1, PSEN1, SP140, HSPA5, ACTN4, EAF1, DAPP1, GPCPD1, TMEM154, SEPTIN7, CD3D, HSPD1, HADHA, SERPINA1, BST1, ATF7IP2, CHCHD5, EEF1B2, PFN1, RNF130, CBLB, LMAN1, LILRB4, PRDX3, ATP5MC3, MS4A7, LRP1, SHOC2, FRAT2, ARPC4, TMEM127, EHBP1L1, IRS2, CD74, YWHAB, PBXIP1, PDE7A, RASSF2, HSP90AB1, NUDT16, RNASET2, CEBPB, MEGF9, GCH1, LDLRAP1, CD300C, CDC25B, DYNLT1, N4BP2L2, PRKCH, H3-3A, COMMD3, AZU1, CELF2, CTSC, TSPO, GLIPR2, QKI, MATK, TIPE2, SRGN, RAB31, PTRHD1, SLC25A37, NAA38, RPL27A, PTPRE, CNPY2, GTF3A, CARD16, NMI, BNIP2, RHOG, TRIM8, HLA-DMB, LFNG, ARPC5L, GYPC, SLC36A4, ALDH1A1, RPL34, CLPTM1L, BAZ1A, CD33, SARAF, IRF3, CPPED1, YWHAE, TMEM33, SMARCD3, ZNF385A, RPS2, SPCS1, LMO2, PIK3AP1, UBXN11, ISG15, THEMIS2, NRIP1, SNRPN, ME2, GAPT, PLXND1, CMTM7, TMBIM4, MYO1G, IL18, TREM1, RALB, GLRX, RNF181, LGALS9, TMEM120B, SNX30, EIF3A, MAFG, RPS17, CFP, CMC1, PTBP3, C9orf78, EVL, RASSF3, FAM3C, RNPEP, RPL10A, ANKRD36C, ZBTB7B, SLC15A3, CD81, RHOT1, LBH
Column: 41598_2024_52922_MOESM10_ESM.csv--Unnamed_0; 41598_2024_52922_MOESM10_ESM.csv--gene

Genes (437): RPL39, RPL6, EIF1AY, RPS14, RPL22, RPS5, CD68, COPE, RPL18A, RPL35, CD63, PPP1R10, DDOST, PLCG2, RPS6, ST6GAL1, RPL32, SDF2L1, SEC61A1, CLPTM1L, IFI44L, PRDM1, CD83, PTPN6, RNASEK, RPL30, LTB, ZNF706, RPS21, SSR1, H1-3, RACK1, WARS1, ZNF90, FAM107B, SPCS2, HERPUD1, SDC1, EIF2S2, GPR183, FNDC3B, COX7C, CD79B, GNLY, MX1, MT-ATP8, TENT5C, IFI6, TMCO1, FTL, SAT1, RPL10, RPL4, MT-ND5, MEI1, GABARAP, TMEM258, IFI30, RPS15, CANX, SLC1A5, HNRNPA1, RBM38, RPL31, CYBA, RPL14, SLC44A1, RPL35A, PABPC4, XBP1, RHOQ, VCP, ATF7IP2, HSP90B1, BTG1, SEC62, FYB1, PIK3R1, CD59, RPN1, MT-ND6, OXR1, ELL2, NAP1L1, CD3D, TRIB1, S100A6, RPL13, ERLEC1, RPL38, ZBTB20, DERL3, CYBB, SEC11C, IL32, RPS7, MGAT1, BTF3, TMEM208, CPVL, CALR, HM13, GPX1, STAT1, TNFAIP3, ANXA2, CTSS, CKAP4, UQCRB, KRTCAP2, TXN, AP3M2, RPS8, RPS2, MAF, RPL36A, BST2, RPS16, GOLGA4, TLE5, TXNDC5, VCAN, CD69, TPT1, MLEC, RPL26, CREB3L2, H1-2, RPL28, RPL12, CCDC144A, CITED2, IGF1, PSMB9, GOLGB1, FCGRT, BLVRB, RPLP0, LMO4, BANK1, PFDN5, HBA2, ITM2C, PHPT1, RPLP1, CLIC1, CCL3, CD40, SLC38A2, DYNLL1, TPD52, RPS11, SRPRB, ARL4C, JUND, RPS29, SEPTIN7, EEF1G, CA1, COTL1, FKBP5, FCMR, ZFP36, HYOU1, PSAP, RPS3, RRBP1, CLTC, H2AC6, ADAR, RPS3A, TYROBP, LRPAP1, TUBB4B, SELENOS, RPL11, TMEM205, RPS24, CD3G, ISG15, OAS1, HLA-DPA1, JUNB, GRN, RPL37A, CD79A, RPLP2, SMDT1, HBB, CCND2, CST3, FKBP11, DDX3Y, SSR3, MEF2C, SIL1, CIRBP, GAPDH, RPL13A, EIF2S3, DNAJB1, TOMM7, OTUD1, FBXW7, RPL18, TNFRSF17, KRT10, LY96, CFLAR, MS4A1, SARAF, RPS27L, DNAJB9, AHNAK, RPL10A, CPNE5, ANKRD28, BMI1, GZMM, NFE2L1, DNAJC1, FAU, TCL1A, BCL11B, JCHAIN, MAN1A1, PDIA6, HIPK2, ARPC1B, TOP1, RHOH, TCF7, SF1, CDC42EP3, RPL41, SEPTIN6, RPS28, RPL29, LAP3, KLF13, IRF4, H1-4, SOX4, ANXA5, TUBA1A, FGL2, CD7, PDK1, CPEB4, RPS13, RPS26, XAF1, MYDGF, MLLT3, OS9, COMMD6, UBE2J1, UBA52, TXNDC15, CFP, RPS27, LY6E, PDE4B, AKAP9, P4HB, UXT, CD52, MNDA, SLAMF7, PIK3IP1, IFITM3, SUB1, TUBB, IL6ST, NOSIP, LGALS2, TIMP1, GSTP1, CD3E, UBXN4, FOXP1, TRAM1, CLINT1, RPL15, CD48, FNDC3A, VPREB3, LMAN1, GLCCI1, DPM3, NOP53, RPL36, EEF1B2, TP53INP1, RPL23, TXNDC11, SLC3A2, MYO1F, CLEC2D, NACA, SSR4, H1-10, CLEC7A, CD37, SPCS3, FKBP2, CRIP1, ITGB7, SEC61B, RPL5, PRDX4, NSA2, RPSA, SERPINA1, RPL27A, CHID1, RPL27, RPS18, RBM3, YPEL5, CX3CR1, MT-ND4L, CD74, CASP10, RPL21, DDX17, SYNGR2, POU2AF1, HDLBP, YWHAE, ERN1, FRZB, BAZ2B, MGAT4A, LDHB, RPS9, CXCR4, HLA-DQB1, TMEM123, LEPROTL1, LST1, COX4I1, COMMD3, RPL19, RIPOR2, HLA-DRA, RPL34, RPL24, STK17B, MTDH, MS4A7, TNFSF10, ETS1, RPL23A, HBA1, HSPB1, ARHGDIB, S100A11, C1orf56, RPS4X, EPSTI1, RPS12, RPL7, FCGR3A, SEC14L1, IL7R, MANF, PECAM1, ZBTB38, PPIB, RPS25, PTMA, TMEM59, LMAN2, TNFRSF13B, RPS23, RPS4Y1, DUSP2, SPI1, SPCS1, C12orf57, RGCC, POU2F2, BIRC3, RNF213, AIF1, HSPA5, RPN2, NCOR2, NPC2, RPS15A, RABAC1, PNRC1, RPS27A, INSR, TMED9, SNRPD2, PIM2, TMBIM6, RHOB, PDIA4, IFITM1, MZB1, RNF125, FCRL5, PLEK, TAP1, TMT1A, SEL1L, EIF3E, FCN1, RPL37, CCND1, EEF1A1, ATP5MC2, NPM1, RPS17, DST, HCST, FOS, MAP3K8, EIF3A, TYMP, KLRB1, RPL7A, RPS10, H4C3, FCER1G, FOSB, RPL3, HLA-DPB1, NR4A2, RPL9, RPS20, RCAN3, CRELD2, CCPG1
Column: 41598_2024_52922_MOESM11_ESM.csv--Unnamed_0

Paper: PMC10817968
